Source: Rummagene, which extracts columns of genes from supplementary tables. Genes are given as human symbols even where the study used another organism, and not in the table's order.

Genes (12): GBP2, S100A10, CXCL10, NFIX, CD14, SRGN, MAOB, EMP1, GFAP, C3, LCN2, ODC1
Column: Table_1.XLSX-Figure_3-Fold_change
Caption: Click here for additional data file

Paper: PMC9749822
